Paper: PMC9669902
Gene lists read by software from the paper's tables and supplementary files (Rummagene). Names were converted to human gene symbols, whatever the organism studied; row order is not kept.

Column: DataSheet1.docx-3-DEGs
Caption: Click here for additional data file
Genes (18): ACYP2, ASB11, ANKRD1, AGL, AK1, CAND2, ANO8, ASB4, ACTR3B, ABCB6, ALPK3, BTBD2, ATG9B, ABCF3, CDC42EP3, ASB15, BEST3, ATP2A3

Column: DataSheet1.docx-3-DEGs_1
Caption: Click here for additional data file
Genes (14): CYCS, FBXO40, FBXL4, GAPDH, CUL4A, FYCO1, EEF1A2, DUSP29, FASTK, FBP2, CLCN1, CKMT2, COQ9, GYS1

Column: DataSheet1.docx-3-DEGs_2
Caption: Click here for additional data file
Genes (13): MRPL34, PEBP4, MYOZ3, MLF1, PFKFB4, PCOLCE2, KBTBD12, LRRC30, JPH1, OPTN, NMRK2, KLHL38, LDHA

Column: DataSheet1.docx-3-DEGs_3
Caption: Click here for additional data file
Genes (18): SLC25A4, PKLR, PHKG1, PGM1, SLC25A12, PPP1R3C, VDAC1, PFKM, PHKA1, SLC28A2, TMOD4, PGAM1, USP13, TOM1, RILPL1, RPL3L, SDHA, YIPF7
